Paper: PMC6981222
Source: Rummagene, which extracts columns of genes from supplementary tables. Genes are given as human symbols even where the study used another organism, and not in the table's order.

Column: 41467_2019_Article_14276.nxml--Gene_name
Caption: The same **2**  List of candidate genes that affect the loading of ‘new’ CENP-A at the centromereMIS18AHJURPMIS18BP1MIS18β(OIP5)MIS18B(OIP5)CENPCCENP-R(ITGB3BP)SENP6BRCC3SMARCAD1SMARCD3ASF1BSMYD2NSD2(WHSC1)SUV39H2POLR2BGTF2H4CBX7L3MBTLMYCBRD2MCM3POLD2PMS2MRE11AHIST1H4LHIST1H2BFSYNE1HIST1H4FHCFC1TOX4WAPALMIOSKIF2BPPP2R1A
Genes (30): ASF1B, BRCC3, BRD2, CBX7, CENPC, GTF2H4, H4C13, H4C6, HCFC1, HJURP, KIF2B, L3MBTL1, MCM3, MIOS, MIS18A, MIS18BP1, MRE11, MYC, PMS2, POLD2, POLR2B, PPP2R1A, SENP6, SMARCAD1, SMARCD3, SMYD2, SUV39H2, SYNE1, TOX4, WAPL

Column: 41467_2019_14276_MOESM5_ESM.csv--Gene_Symbol
Caption: and Ubiquitin-regulation, nuclear organization, chromatin remodeling, and histone modifications. Our library is comprised of 2**1**  Supplementary Data 1
Genes (1025): AAAS, ABRAXAS1, ABRAXAS2, ACD, ACIN1, ACTL6A, ACTL6B, ACTR3B, ACTR5, ACTR6, ACTR8, AEBP2, AHCTF1, AICDA, AIRE, AKAP8, ALKBH2, ALKBH3, ALKBH8, ANAPC1, ANAPC10, ANAPC11, ANAPC13, ANAPC2, ANAPC4, ANAPC5, ANAPC7, ANKLE2, ANP32E, APBB1, APEX1, APEX2, APOBEC2, APOBEC3B, APOBEC4, ARID1A, ARID1B, ARID2, ARID4A, ARID4B, ARIH2, ART1, ASCC3, ASF1A, ASF1B, ASH1L, ASH2L, ASXL1, ASXL2, ATAD2, ATF2, ATF7IP, ATM, ATR, ATRIP, ATRX, ATXN3, ATXN3L, ATXN7L3, AURKA, AURKB, AURKC, BABAM1, BAHD1, BANF1, BANP, BAP1, BAZ1A, BAZ1B, BAZ2A, BCAS2, BCL11A, BCOR, BIRC5, BLM, BOD1, BPTF, BRCA1, BRCA2, BRCC3, BRD1, BRD2, BRD4, BRD8, BRIP1, BRMS1, BRMS1L, BRPF1, BRPF3, BRWD1, BTAF1, BUB1, BUB1B, BUB3, CABIN1, CARM1, CBX1, CBX2, CBX3, CBX4, CBX5, CBX6, CBX7, CBX8, CCNB2, CDC16, CDC23, CDC26, CDC27, CDC34, CDC45, CDC5L, CDC6, CDC7, CDC73, CDCA2, CDCA5, CDK1, CDK2, CDK2AP1, CDK5, CDK7, CDK9, CDKN1A, CDKN1B, CDKN2A, CDT1, CDYL, CECR2, CENPA, CENPB, CENPC, CENPE, CENPF, CENPH, CENPI, CENPK, CENPL, CENPM, CENPN, CENPO, CENPP, CENPQ, CENPT, CENPV, CENPW, CENPX, CETN2, CHAF1A, CHAF1B, CHAMP1, CHD1, CHD1L, CHD3, CHD4, CHD5, CHD6, CHD7, CHD8, CHD9, CHEK1, CHEK2, CHRAC1, CIZ1, CLASP1, CLASP2, CLIP1, CLOCK, CLSPN, CNEP1R1, COPRS, CPAP, CREBBP, CRTC2, CTCF, CTCFL, CTR9, CUL4B, CXXC1, DAXX, DBF4, DBF4B, DCAF1, DCLRE1A, DDB1, DDB2, DDX1, DDX10, DDX11, DDX19A, DHX36, DICER1, DMAP1, DNA2, DNMT1, DNMT3A, DNMT3B, DOT1L, DPY30, DR1, DSN1, DTL, DTX3L, DZIP3, E2F7, E2F8, EDF1, EED, EGR2, EHMT1, EHMT2, EID1, EID3, ELK4, ELP1, ELP2, ELP3, ELP4, EMSY, ENY2, EP300, EP400, EPC1, EPC2, ERCC1, ERCC2, ERCC3, ERCC4, ERCC6, ERCC6L, ERCC6L2, ERCC8, ERG, ERI1, ESCO1, ESCO2, EXO1, EXO5, EYA1, EYA2, EYA3, EZH1, EZH2, FAAP20, FAN1, FANCC, FANCM, FBXO44, FEN1, FOXA1, FOXA2, FOXA3, FOXP3, FZR1, G2E3, GADD45A, GADD45B, GATAD2A, GATAD2B, GEN1, GFI1B, GINS1, GINS2, GINS3, GINS4, GLYR1, GMNN, GON4L, GTF2A2, GTF2B, GTF2F1, GTF2H1, GTF2H2, GTF2H2C, GTF2H3, GTF2H4, GTF2H5, GTF3C4, H1-0, H1-10, H1-2, H1-3, H1-6, H1-8, H2AC1, H2AC11, H2AC12, H2AC14, H2AC15, H2AC16, H2AC17, H2AC20, H2AC21, H2AC25, H2AC4, H2AC6, H2AC8, H2AX, H2AZ1, H2AZ2, H2BC1, H2BC11, H2BC13, H2BC14, H2BC15, H2BC17, H2BC18, H2BC26, H2BC3, H2BC5, H2BC9, H2BW2, H3-3A, H3-3B, H3-5, H3C1, H3C10, H3C11, H3C12, H3C2, H3C3, H3C6, H3C7, H3C8, H4C1, H4C11, H4C13, H4C16, H4C2, H4C3, H4C4, H4C5, H4C6, H4C8, H4C9, HACE1, HASPIN, HAT1, HCFC1, HDAC1, HDAC10, HDAC11, HDAC2, HDAC3, HDAC4, HDAC5, HDAC6, HDAC7, HDAC9, HELB, HELLS, HELQ, HFM1, HINFP, HIRA, HJURP, HLCS, HLTF, HMG20A, HMG20B, HMGA1, HMGN1, HP1BP3, HUS1, HUWE1, IGHMBP2, INCENP, ING1, ING2, ING3, ING4, ING5, INO80, INO80B, INO80C, INO80D, INO80E, INTS13, ITGB3BP, IWS1, JADE1, JADE2, JADE3, JAK2, JARID2, JMJD1C, JMJD4, JMJD6, JMJD7, JMJD8, KANSL1, KANSL2, KANSL3, KASH5, KAT14, KAT2A, KAT2B, KAT5, KAT6A, KAT6B, KAT7, KAT8, KDM1A, KDM1B, KDM2A, KDM2B, KDM3A, KDM3B, KDM4A, KDM4B, KDM4D, KDM5A, KDM5B, KDM5C, KDM6A, KDM6B, KDM7A, KDM8, KEAP1, KIF22, KIF2B, KIF2C, KLF1, KMT2A, KMT2B, KMT2C, KMT2D, KMT2E, KMT5A, KMT5B, KMT5C, KNL1, KNSTRN, KNTC1, L3MBTL1, L3MBTL2, L3MBTL3, L3MBTL4, LBR, LCOR, LEO1, LIG1, LIG3, LIG4, LMNA, LMNB1, LMNB2, LRWD1, MACROH2A1, MACROH2A2, MAD1L1, MAD2L1, MAD2L2, MAEL, MAU2, MBD1, MBD2, MBD3, MBD4, MBD5, MBD6, MBIP, MBTD1, MCM10, MCM2, MCM3, MCM4, MCM5, MCM6, MCM7, MCM8, MCM9, MCRS1, MDC1, MEAF6, MECP2, MED1, MED24, MEIOB, MEN1, METTL8, MGMT, MIDEAS, MIOS, MIS12, MIS18A, MIS18BP1, MKRN1, MLH1, MLH3, MMS19, MMS22L, MNAT1, MORF4L1, MORF4L2, MPHOSPH8, MRE11, MRGBP, MSH2, MSH3, MSH4, MSH5, MSH6, MSL1, MSL2, MSL3, MTA1, MTA2, MTA3, MTBP, MTOR, MUTYH, MYC, MYSM1, NAA50, NABP1, NABP2, NACC2, NAP1L1, NAP1L4, NARF, NASP, NAT10, NBN, NCAPD3, NCOA1, NCOA3, NCOR1, NCOR2, NDC1, NDC80, NEDD4L, NEIL1, NEIL2, NEIL3, NEK2, NEK6, NEK9, NEXMIF, NFRKB, NFYA, NFYB, NHEJ1, NOC2L, NONO, NOP2, NPM1, NPM2, NPM3, NSD1, NSD2, NSD3, NSL1, NSMCE1, NSMCE2, NSMCE3, NSMCE4A, NSUN2, NSUN3, NSUN4, NSUN5, NSUN6, NSUN7, NTHL1, NTMT1, NUF2, NUFIP1, NUP107, NUP133, NUP153, NUP155, NUP160, NUP188, NUP205, NUP210, NUP214, NUP35, NUP37, NUP42, NUP43, NUP50, NUP54, NUP58, NUP62, NUP85, NUP88, NUP93, NUP98, OGG1, OGT, OIP5, ORC1, ORC2, ORC3, ORC4, ORC5, ORC6, PADI2, PADI4, PAF1, PAFAH1B1, PAK2, PALB2, PARG, PARP1, PARP14, PARP2, PARP3, PATZ1, PAXIP1, PBRM1, PCGF1, PCGF2, PCGF6, PCLAF, PCNA, PHB1, PHC1, PHC2, PHC3, PHF1, PHF10, PHF13, PHF19, PHF2, PHF20, PHF6, PHF8, PIAS1, PIAS2, PIAS3, PIAS4, PIF1, PINX1, PKN1, PLK1, PLK2, PLK3, PLK4, PMS1, PMS2, PNKP, POGZ, POLA1, POLA2, POLB, POLD1, POLD2, POLD3, POLD4, POLE, POLE2, POLE3, POLE4, POLG, POLH, POLI, POLK, POLL, POLM, POLN, POLQ, POLR1B, POLR2A, POLR2B, POLR2C, POLR2D, POLR2E, POLR2F, POLR2G, POLR2H, POLR2I, POLR2J, POLR2K, POLR2L, POM121, POT1, PPP1R12A, PPP2CA, PPP2R1A, PPP2R2A, PPP4C, PPP5C, PRDM14, PRDM2, PRDM7, PRDM9, PRIM1, PRIM2, PRIMPOL, PRKAA1, PRKAA2, PRKCB, PRKDC, PRMT1, PRMT2, PRMT3, PRMT5, PRMT6, PRMT7, PRMT8, PRPF19, PSMD14, PSME4, PTEN, PTTG1, PURA, PURB, PWWP3A, PYGO1, RAB24, RACGAP1, RAD1, RAD17, RAD18, RAD21, RAD23A, RAD23B, RAD51AP1, RAD51B, RAD51C, RAD51D, RAD52, RAD54B, RAD54L, RAD9A, RAG1, RANBP2, RANGAP1, RB1, RBBP4, RBBP5, RBBP7, RBBP8, RBPJ, REC8, RECQL, REV1, REV3L, RFC1, RFC2, RFC3, RFC4, RFC5, RHNO1, RING1, RIOX1, RNASEH2A, RNF115, RNF126, RNF146, RNF152, RNF168, RNF187, RNF2, RNF20, RNF212, RNF216, RNF34, RNF4, RNF40, RNF6, RNF8, RPA1, RPA2, RPA3, RPA4, RPS6KA4, RPS6KA5, RSF1, RTF1, RUNX1, RUVBL1, RUVBL2, RYBP, SAE1, SAP130, SAP30, SATB1, SEH1L, SEM1, SENP1, SENP2, SENP3, SENP5, SENP6, SET, SETD1A, SETD1B, SETD2, SETD3, SETD6, SETD7, SETDB1, SETDB2, SETMAR, SFPQ, SFR1, SGF29, SGO1, SGO2, SHPRH, SIN3A, SIN3B, SIRT1, SIRT2, SIRT3, SIRT6, SIRT7, SKA1, SKA2, SKA3, SKIC8, SKP1, SLBP, SLK, SMARCA1, SMARCA2, SMARCA4, SMARCA5, SMARCAD1, SMARCAL1, SMARCB1, SMARCC1, SMARCC2, SMARCD1, SMARCD2, SMARCD3, SMARCE1, SMC1A, SMC1B, SMC2, SMC3, SMC4, SMC5, SMC6, SMG1, SMUG1, SMYD1, SMYD2, SMYD3, SP1, SP100, SPC24, SPC25, SPDL1, SPIDR, SPOUT1, SPRTN, SRCAP, SSRP1, STAG1, STAG2, STAG3, STK4, STUB1, SUB1, SUDS3, SUGT1, SUMO1, SUMO2, SUMO3, SUMO4, SUN1, SUN2, SUN3, SUN5, SUPT16H, SUPT3H, SUPT7L, SUPV3L1, SUV39H1, SUV39H2, SUZ12, SWI5, SWSAP1, SYNE1, SYNE2, TAF1, TAF10, TAF12, TAF3, TAF5, TAF5L, TAF6L, TAF9B, TASOR, TBL1XR1, TBL1Y, TBP, TCEA1, TDG, TDP1, TDRD3, TDRD9, TEP1, TERB1, TERF1, TERF2, TERF2IP, TERT, TET1, TET2, TET3, TFPT, TICRR, TINF2, TIPARP, TIPIN, TLE4, TLK1, TLK2, TMEM43, TMPO, TONSL, TOP1, TOP2A, TOP2B, TOP3A, TOP3B, TOPBP1, TOPORS, TOR1A, TOR1AIP1, TOX4, TP53, TP53BP1, TP73, TPR, TREX2, TRIM28, TRIM37, TRIM5, TRIM66, TRRAP, TSSK6, TTF2, TWNK, UBA1, UBA2, UBE2A, UBE2B, UBE2C, UBE2D1, UBE2D2, UBE2D3, UBE2D4, UBE2E1, UBE2E2, UBE2E3, UBE2G1, UBE2G2, UBE2H, UBE2I, UBE2K, UBE2L3, UBE2N, UBE2O, UBE2Q2, UBE2R2, UBE2S, UBE2T, UBE2U, UBE2V2, UBE2W, UBE3A, UBN1, UBR2, UCHL5, UHRF1, UIMC1, UNG, USP15, USP16, USP21, USP22, USP3, USP47, USP49, USP51, USP7, UTP3, UTY, UVSSA, VCP, VPS72, VRK1, WAC, WAPL, WDHD1, WDR18, WDR33, WDR48, WDR5, WDR82, WEE1, WIZ, WRN, WRNIP1, WWP2, XAB2, XPA, XPC, XPO1, XRCC1, XRCC2, XRCC3, XRCC4, XRCC5, XRCC6, YEATS2, YEATS4, YY1, ZNF207, ZNF335, ZNF397, ZNF703, ZNF830, ZNHIT1, ZRANB3, ZSWIM7, ZW10, ZWILCH, ZWINT, ZZZ3

Column: 41467_2019_14276_MOESM5_ESM.csv--ENSEMBL_ID
Caption: and Ubiquitin-regulation, nuclear organization, chromatin remodeling, and histone modifications. Our library is comprised of 2**1**  Supplementary Data 1
Genes (1027): AAAS, ABRAXAS1, ABRAXAS2, ACD, ACIN1, ACTL6A, ACTL6B, ACTR3B, ACTR5, ACTR6, ACTR8, AEBP2, AHCTF1, AICDA, AIRE, AKAP8, ALKBH2, ALKBH3, ALKBH8, ANAPC1, ANAPC10, ANAPC11, ANAPC13, ANAPC2, ANAPC4, ANAPC5, ANAPC7, ANKLE2, ANP32E, APBB1, APEX1, APEX2, APOBEC2, APOBEC3B, APOBEC4, ARID1A, ARID1B, ARID2, ARID4A, ARID4B, ARIH2, ART1, ASCC3, ASF1A, ASF1B, ASH1L, ASH2L, ASXL1, ASXL2, ATAD2, ATF2, ATF7IP, ATM, ATR, ATRIP, ATRX, ATXN3, ATXN3L, ATXN7L3, AURKA, AURKB, AURKC, BABAM1, BAHD1, BANF1, BANP, BAP1, BAZ1A, BAZ1B, BAZ2A, BCAS2, BCL11A, BCOR, BIRC5, BLM, BOD1, BPTF, BRCA1, BRCA2, BRCC3, BRD1, BRD2, BRD4, BRD8, BRIP1, BRMS1, BRMS1L, BRPF1, BRPF3, BRWD1, BTAF1, BUB1, BUB1B, BUB3, CABIN1, CARM1, CBX1, CBX2, CBX3, CBX4, CBX5, CBX6, CBX7, CBX8, CCNB2, CDC16, CDC23, CDC26, CDC27, CDC34, CDC45, CDC5L, CDC6, CDC7, CDC73, CDCA2, CDCA5, CDK1, CDK2, CDK2AP1, CDK5, CDK7, CDK9, CDKN1A, CDKN1B, CDKN2A, CDT1, CDYL, CECR2, CENPA, CENPB, CENPC, CENPE, CENPF, CENPH, CENPI, CENPK, CENPL, CENPM, CENPN, CENPO, CENPP, CENPQ, CENPT, CENPV, CENPW, CENPX, CETN2, CHAF1A, CHAF1B, CHAMP1, CHD1, CHD1L, CHD3, CHD4, CHD5, CHD6, CHD7, CHD8, CHD9, CHEK1, CHEK2, CHRAC1, CIZ1, CLASP1, CLASP2, CLIP1, CLOCK, CLSPN, CNEP1R1, COPRS, CPAP, CREBBP, CRTC2, CTCF, CTCFL, CTR9, CUL4B, CXXC1, DAXX, DBF4, DBF4B, DCAF1, DCLRE1A, DDB1, DDB2, DDX1, DDX10, DDX11, DDX19A, DHX36, DICER1, DMAP1, DNA2, DNMT1, DNMT3A, DNMT3B, DOT1L, DPY30, DR1, DSN1, DTL, DTX3L, DZIP3, E2F7, E2F8, EDF1, EED, EGR2, EHMT1, EHMT2, EID1, EID3, ELK4, ELP1, ELP2, ELP3, ELP4, EMSY, ENY2, EP300, EP400, EPC1, EPC2, ERCC1, ERCC2, ERCC3, ERCC4, ERCC6, ERCC6L, ERCC6L2, ERCC8, ERG, ESCO1, ESCO2, EXO1, EXO5, EYA1, EYA2, EYA3, EZH1, EZH2, FAAP20, FAN1, FANCC, FANCM, FBXO44, FEN1, FOXA1, FOXA2, FOXA3, FOXP3, FZR1, G2E3, GADD45A, GADD45B, GATAD2A, GATAD2B, GFI1B, GINS1, GINS2, GINS3, GINS4, GLYR1, GMNN, GON4L, GTF2A2, GTF2B, GTF2F1, GTF2H1, GTF2H2, GTF2H2C, GTF2H3, GTF2H4, GTF2H5, GTF3C4, H1-0, H1-10, H1-2, H1-3, H1-6, H1-8, H2AC1, H2AC11, H2AC12, H2AC14, H2AC15, H2AC16, H2AC17, H2AC20, H2AC21, H2AC25, H2AC4, H2AC6, H2AC8, H2AX, H2AZ1, H2AZ2, H2BC1, H2BC10, H2BC11, H2BC13, H2BC14, H2BC15, H2BC17, H2BC18, H2BC26, H2BC3, H2BC4, H2BC5, H2BC6, H2BC7, H2BC8, H2BC9, H2BW2, H3-3A, H3-3B, H3-5, H3C1, H3C10, H3C11, H3C12, H3C6, H3C7, H3C8, H4C1, H4C11, H4C13, H4C16, H4C2, H4C3, H4C4, H4C5, H4C6, H4C8, H4C9, HACE1, HASPIN, HAT1, HCFC1, HDAC1, HDAC10, HDAC11, HDAC2, HDAC3, HDAC4, HDAC5, HDAC6, HDAC7, HDAC9, HELB, HELLS, HELQ, HFM1, HINFP, HIRA, HJURP, HLCS, HLTF, HMG20A, HMG20B, HMGA1, HMGN1, HP1BP3, HUS1, HUWE1, IGHMBP2, INCENP, ING1, ING2, ING3, ING4, ING5, INO80, INO80B, INO80C, INO80D, INO80E, INTS13, ITGB3BP, IWS1, JADE1, JADE2, JADE3, JAK2, JARID2, JMJD1C, JMJD4, JMJD6, JMJD7, JMJD8, KANSL1, KANSL2, KANSL3, KASH5, KAT14, KAT2A, KAT2B, KAT5, KAT6A, KAT6B, KAT7, KAT8, KDM1A, KDM1B, KDM2A, KDM2B, KDM3A, KDM3B, KDM4A, KDM4B, KDM4D, KDM5A, KDM5B, KDM5C, KDM6A, KDM6B, KDM7A, KDM8, KEAP1, KIF22, KIF2B, KIF2C, KLF1, KMT2A, KMT2B, KMT2C, KMT2D, KMT2E, KMT5A, KMT5B, KMT5C, KNL1, KNSTRN, KNTC1, L3MBTL1, L3MBTL2, L3MBTL3, L3MBTL4, LBR, LCOR, LEO1, LIG1, LIG3, LIG4, LMNA, LMNB1, LMNB2, LRWD1, MACROH2A1, MACROH2A2, MAD1L1, MAD2L1, MAD2L2, MAEL, MAU2, MBD1, MBD2, MBD3, MBD4, MBD5, MBD6, MBIP, MBTD1, MCM10, MCM2, MCM3, MCM4, MCM5, MCM6, MCM7, MCM8, MCM9, MCRS1, MDC1, MEAF6, MECP2, MED1, MED24, MEIOB, MEN1, METTL8, MGMT, MIDEAS, MIOS, MIS12, MIS18A, MIS18BP1, MKRN1, MLH1, MLH3, MMS19, MMS22L, MNAT1, MORF4L1, MORF4L2, MPHOSPH8, MRE11, MRGBP, MSH2, MSH3, MSH4, MSH5, MSH6, MSL1, MSL2, MSL3, MTA1, MTA2, MTA3, MTBP, MTOR, MUTYH, MYC, MYSM1, NAA50, NABP1, NABP2, NACC2, NAP1L1, NAP1L4, NARF, NASP, NAT10, NBN, NCAPD3, NCOA1, NCOA3, NCOR1, NCOR2, NDC1, NDC80, NEDD4L, NEIL1, NEIL2, NEIL3, NEK2, NEK6, NEK9, NEXMIF, NFRKB, NFYA, NFYB, NHEJ1, NOC2L, NONO, NOP2, NPM1, NPM2, NPM3, NSD1, NSD2, NSD3, NSL1, NSMCE1, NSMCE2, NSMCE3, NSMCE4A, NSUN2, NSUN3, NSUN4, NSUN5, NSUN6, NSUN7, NTHL1, NTMT1, NUF2, NUFIP1, NUP107, NUP133, NUP153, NUP155, NUP160, NUP188, NUP205, NUP210, NUP214, NUP35, NUP37, NUP42, NUP43, NUP50, NUP54, NUP58, NUP62, NUP85, NUP88, NUP93, NUP98, OGG1, OGT, OIP5, ORC1, ORC2, ORC3, ORC4, ORC5, ORC6, PADI2, PADI4, PAF1, PAFAH1B1, PAK2, PALB2, PARG, PARP1, PARP14, PARP2, PARP3, PATZ1, PAXIP1, PBRM1, PCGF1, PCGF2, PCGF6, PCLAF, PCNA, PHB1, PHC1, PHC2, PHC3, PHF1, PHF10, PHF13, PHF19, PHF2, PHF20, PHF6, PHF8, PIAS1, PIAS2, PIAS3, PIAS4, PIF1, PINX1, PKN1, PLK1, PLK2, PLK3, PLK4, PMS1, PMS2, PNKP, POGZ, POLA1, POLA2, POLB, POLD1, POLD2, POLD3, POLD4, POLE, POLE2, POLE3, POLE4, POLG, POLH, POLI, POLK, POLL, POLM, POLN, POLQ, POLR1B, POLR2A, POLR2B, POLR2C, POLR2D, POLR2E, POLR2F, POLR2G, POLR2H, POLR2I, POLR2J, POLR2K, POLR2L, POM121, POT1, PPP1R12A, PPP2CA, PPP2R1A, PPP2R2A, PPP4C, PPP5C, PRDM14, PRDM2, PRDM7, PRDM9, PRIM1, PRIM2, PRIMPOL, PRKAA1, PRKAA2, PRKCB, PRKDC, PRMT1, PRMT2, PRMT3, PRMT5, PRMT6, PRMT7, PRMT8, PRPF19, PSMD14, PSME4, PTEN, PTTG1, PURA, PURB, PWWP3A, PYGO1, RAB24, RACGAP1, RAD1, RAD17, RAD18, RAD21, RAD23A, RAD23B, RAD51AP1, RAD51B, RAD51C, RAD51D, RAD52, RAD54B, RAD54L, RAD9A, RAG1, RANBP2, RANGAP1, RB1, RBBP4, RBBP5, RBBP7, RBBP8, RBPJ, REC8, RECQL, REV1, REV3L, RFC1, RFC2, RFC3, RFC4, RFC5, RHNO1, RING1, RIOX1, RNASEH2A, RNF115, RNF126, RNF146, RNF152, RNF168, RNF187, RNF2, RNF20, RNF212, RNF216, RNF34, RNF4, RNF40, RNF6, RNF8, RPA1, RPA2, RPA3, RPA4, RPS6KA4, RPS6KA5, RSF1, RTF1, RUNX1, RUVBL1, RUVBL2, RYBP, SAE1, SAP130, SAP30, SATB1, SEH1L, SEM1, SENP1, SENP2, SENP3, SENP5, SENP6, SEPTIN6, SEPTIN7, SET, SETD1A, SETD1B, SETD2, SETD3, SETD6, SETD7, SETDB1, SETDB2, SETMAR, SFPQ, SFR1, SGF29, SGO1, SGO2, SHPRH, SIN3A, SIN3B, SIRT1, SIRT2, SIRT3, SIRT6, SIRT7, SKA1, SKA2, SKA3, SKIC8, SKP1, SLBP, SLK, SMARCA1, SMARCA2, SMARCA4, SMARCA5, SMARCAD1, SMARCAL1, SMARCB1, SMARCC1, SMARCC2, SMARCD1, SMARCD2, SMARCD3, SMARCE1, SMC1A, SMC1B, SMC2, SMC3, SMC4, SMC5, SMC6, SMG1, SMUG1, SMYD1, SMYD2, SMYD3, SP1, SP100, SPC24, SPC25, SPDL1, SPIDR, SPOUT1, SPRTN, SRCAP, SSRP1, STAG1, STAG2, STAG3, STK4, STUB1, SUB1, SUDS3, SUGT1, SUMO1, SUMO2, SUMO3, SUMO4, SUN1, SUN2, SUN3, SUN5, SUPT16H, SUPT3H, SUPT7L, SUPV3L1, SUV39H1, SUV39H2, SUZ12, SWI5, SWSAP1, SYNE1, SYNE2, TAF1, TAF10, TAF12, TAF3, TAF5, TAF5L, TAF6L, TAF9B, TASOR, TBL1XR1, TBL1Y, TBP, TCEA1, TDG, TDP1, TDRD3, TDRD9, TEP1, TERB1, TERF1, TERF2, TERF2IP, TERT, TET1, TET2, TET3, TFPT, TICRR, TINF2, TIPARP, TIPIN, TLE4, TLK1, TLK2, TMEM43, TMPO, TONSL, TOP1, TOP2A, TOP2B, TOP3A, TOP3B, TOPBP1, TOPORS, TOR1A, TOR1AIP1, TOX4, TP53, TP53BP1, TP73, TPR, TREX2, TRIM28, TRIM37, TRIM5, TRIM66, TRRAP, TSSK6, TTF2, TWNK, UBA1, UBA2, UBE2A, UBE2B, UBE2C, UBE2D1, UBE2D2, UBE2D3, UBE2D4, UBE2E1, UBE2E2, UBE2E3, UBE2G1, UBE2G2, UBE2H, UBE2I, UBE2K, UBE2L3, UBE2N, UBE2O, UBE2Q2, UBE2R2, UBE2S, UBE2T, UBE2U, UBE2V2, UBE2W, UBE3A, UBN1, UBR2, UCHL5, UHRF1, UIMC1, UNG, USP15, USP16, USP21, USP22, USP3, USP47, USP49, USP51, USP7, UTP3, UTY, UVSSA, VCP, VPS72, VRK1, WAC, WAPL, WDHD1, WDR18, WDR48, WDR5, WDR82, WEE1, WIZ, WRN, WRNIP1, WWP2, XAB2, XPA, XPC, XPO1, XRCC1, XRCC2, XRCC3, XRCC4, XRCC5, XRCC6, YEATS2, YEATS4, YY1, ZNF207, ZNF335, ZNF397, ZNF703, ZNF830, ZNHIT1, ZRANB3, ZSWIM7, ZW10, ZWILCH, ZWINT, ZZZ3
